Paper: PMC13468921
Source: Rummagene, which extracts columns of genes from supplementary tables. Genes are given as human symbols even where the study used another organism, and not in the table's order.

Column: Table1.xlsx-PCE16_vs_CTRL-Unnamed_1
Genes (137): ACTL6B ACVR1C ADAMTS13 ADHFE1 ALDH1A1 AOAH BANK1 CA11 CAMK2A CATSPERT CCL2 CDH22 CFAP97D2 CIMAP1B CLEC4G CLIC5 CLSTN2 CNBD2 CNTFR CPE CPT1A CREBRF CTIF CTRL CTSS CXCL13 CYP1A1 CYS1 DIP2A DORIP1 EFR3B ELSPBP1 EMILIN3 EMP1 EPGN ESYT3 EXD3 FAM156A FAM186B FAM241A FBXO25 FGFBP3 FHIT FHOD3 GPR27 GPR85 GPRASP2 GRM7 GULP1 H1-0 H2AC15 H3C8 HAPLN4 HK2 HOMEZ HOXA11 HOXA5 HTR2B IGF2BP1 IL4R INPP5J KANK4 KCTD19 KREMEN1 LAMC2 LAX1 LGI4 LIPG LITAF LKAAEAR1 LRMDA LRRC75A LSS LTC4S MAFF MAPK8IP2 MESP2 MGAT5 MYOF NATD1 NAV1 NEFH NEK6 NGFR NPTX2 NXPH4 OSBP2 OTULINL PCDHB6 PCDHGB1 PCLO PDCD4 PEBP4 PIM2 PLA2G3 PLAAT4 PLCD1 PLPPR2 PLPPR3 POU2F2 PTPRM PTPRN PXYLP1 R3HDM2 RAI2 RASGRP1 RBKS REEP3 SELP SFRP4 SHANK1 SLC16A10 SLC16A9 SLC25A27 SLC26A5 SLC29A4 SLC35D3 SLC6A4 SNX10 SOX21 SSC5D ST3GAL1 STC1 TCP11 TLCD3B TRIM72 TRMT9B TSPAN18 TSPAN2 TTC12 TTC39C USH1C WDFY2 WDR38 WFS1 ZFHX2 ZNF214

Column: Table1.xlsx-PCE33_vs_CTRL-Unnamed_1
Genes (1882): ABCA12 ABCA3 ABCA5 ABCC3 ABCC4 ABCC5 ABHD14B ABHD16B ABHD6 ABLIM1 ABO ACAA2 ACAT2 ACBD4 ACE ACER1 ACLY ACOX3 ACP3 ACSL3 ACTL6B ACTL7B ACTN1 ACTN3 ACVR1C ADAM15 ADAM8 ADAMTS10 ADAMTS13 ADAMTS20 ADAMTS3 ADAMTS4 ADAMTS6 ADAMTSL4 ADCY3 ADCY4 ADCY6 ADCY7 ADGRE2 ADGRE5 ADHFE1 ADORA1 ADPRS ADRM1 ADSL ADSS1 AEN AGBL3 AGFG2 AGMO AHNAK AIF1 AIFM1 AIMP2 AK5 AK6 AK8 AKR1A1 AKR1B1 AKT3 ALB ALDH1A1 ALPK1 ALYREF AMDHD2 AMH AMZ1 ANAPC1 ANAPC7 ANGEL1 ANGPT1 ANK1 ANKFN1 ANKRD2 ANKRD24 ANKRD33B ANLN ANO1 ANP32B ANP32E ANXA1 ANXA4 ANXA5 AOAH AP4S1 APEX1 APLN APLP1 APOC1 APOD APOE APP APPL2 ARFIP1 ARG2 ARHGAP19 ARHGAP29 ARHGAP31 ARHGDIG ARHGEF11 ARHGEF12 ARHGEF2 ARHGEF28 ARHGEF39 ARID5A ARL14EP ARL16 ARMC12 ARMC3 ARMC6 ARMCX3 ARMH1 ARRDC5 ARSA ARSG ARSL ARV1 ASAP3 ASB12 ASB2 ASB5 ASF1B ASNS ASPM ASTN2 ATAD3A ATAT1 ATF3 ATF5 ATG13 ATG14 ATG16L2 ATIC ATOH1 ATOSA ATOSB ATP13A1 ATP1A3 ATP1B2 ATP2A1 ATP4A ATP6V1G2 ATP8A1 ATP9A AUNIP AURKB AVIL AVPR2 AXIN2 B3GALT4 B4GALNT4 BABAM2 BAHCC1 BANK1 BASP1 BATF2 BAZ2B BBS12 BBS2 BCAM BCAS3 BCAT1 BCL6 BEAN1 BEND6 BHLHE22 BHLHE40 BIRC5 BLOC1S1 BMF BMP4 BNC2 BOP1 BORA BORCS8 BRF1 BRI3BP BRIP1 BRIX1 BROX BRPF3 BRSK1 BRSK2 BSDC1 BTBD19 BTBD2 BTG1 BTG2 BTK BUB1 BUB1B BYSL C11orf71 C17orf113 C19orf12 C1QTNF3 C1RL C2 C20orf202 C22orf23 C2orf66 C2orf69 C3AR1 C3orf80 C5orf34 C6 C8G C9orf72 CA11 CA2 CABLES1 CACNA1H CACNA1I CACNA2D2 CACNB3 CADM1 CALCOCO1 CALCRL CAMK2D CAMK4 CAMKK2 CAPN14 CAPS2 CARHSP1 CARNS1 CASP12 CATIP CATSPER2 CATSPERT CAVIN1 CBLN3 CBS CBX2 CBX7 CBX8 CCDC102A CCDC107 CCDC136 CCDC137 CCDC148 CCDC171 CCDC175 CCDC194 CCDC24 CCDC28A CCDC6 CCDC85C CCDC9B CCL2 CCNA2 CCNB2 CCNB3 CCNDBP1 CCNE1 CCNF CCNO CCNYL1 CCPG1 CCRL2 CCSER1 CCT2 CCT3 CCT4 CCT5 CCT8 CD101 CD109 CD180 CD200 CD209 CD274 CD276 CD300LG CD34 CD44 CD48 CD6 CD79A CD96 CDADC1 CDC20 CDC25A CDC25B CDC25C CDC42BPG CDC45 CDC6 CDC7 CDCA2 CDCA3 CDCA8 CDH1 CDH13 CDH22 CDH3 CDIN1 CDK1 CDKN1A CDON CDR2L CDS1 CDT1 CDYL2 CEACAM1 CEBPE CELA1 CELSR3 CEMIP2 CENPA CENPE CENPF CENPH CENPL CENPM CENPN CENPO CENPP CENPS CENPT CENPW CENPX CEP128 CEP55 CEP72 CERCAM CERK CERKL CES2 CFAP119 CFAP418 CFAP65 CFL2 CGN CHAF1A CHAF1B CHORDC1 CHPT1 CHRM4 CHRNB1 CHRND CHRNE CHRNG CHST3 CHTF18 CIART CIP2A CISH CIT CITED4 CKAP2L CLDN15 CLEC4G CLIC2 CLIC3 CLIC5 CLIC6 CLSPN CLSTN2 CLU CLUH CMBL CMTM6 CMTM7 CNKSR1 CNKSR3 CNTFR CNTNAP4 COBLL1 COL11A2 COL4A3 COL4A5 COL4A6 COMP COPZ2 COQ10B COQ8A CORIN CPE CPEB4 CPLX3 CPNE3 CPNE7 CPT1A CRACR2B CRADD CRB3 CREB3L2 CREB3L3 CREBL2 CREBRF CRIP1 CRISPLD2 CRLF2 CRMP1 CROCC CRTAC1 CRYGS CRYL1 CSDC2 CSE1L CSF2RB CSF3R CSTF2 CTIF CTNNA3 CTNNAL1 CTNS CTSE CTSF CTSS CTSW CTSZ CTU2 CUEDC1 CUX1 CXCL13 CXCR2 CXCR6 CYB561D1 CYB5D1 CYBRD1 CYP1A1 CYP1B1 CYP2F1 CYP39A1 CYP46A1 CYP4V2 CYP51A1 CYS1 CYSLTR2 CYTH4 DAB2IP DAGLA DAP DAZAP1 DBF4 DBP DCDC2B DCHS2 DCK DCLRE1B DCST1 DCTPP1 DDIT3 DDIT4L DDO DDR1 DDX18 DDX21 DDX27 DDX39A DDX43 DDX46 DDX47 DDX51 DEAF1 DECR1 DEGS2 DENND11 DENND2A DENND5A DEPDC1 DEPDC1B DGAT2 DGKA DGKD DGKG DHCR24 DHCR7 DHDH DHH DHX58 DIP2A DIXDC1 DKC1 DLAT DLC1 DLEC1 DLG3 DLGAP3 DLGAP5 DLK2 DLL4 DLST DMAC2 DMPK DMTN DNA2 DNAAF3 DNAH1 DNAH2 DNAI4 DNAJB4 DNAJB9 DNAL1 DNALI1 DNMBP DNMT3B DNPH1 DOLPP1 DPY19L4 DQX1 DRC3 DRC9 DSCC1 DSN1 DSP DTD2 DUS1L DUS3L DUSP1 DUSP10 DUSP15 DUSP26 DYNLT4 DYRK1B E2F7 E2F8 EAF2 ECT2 EDARADD EDIL3 EEIG1 EEPD1 EFNA3 EFR3B EGF EGR1 EGR2 EGR3 EHD4 EIF2S1 EIF2S2 EIF2S3 EIF3B EIF4A1 EIF4A3 EIF5A ELAC2 ELAPOR1 ELL3 ELOVL6 ELSPBP1 EMC6 EME1 EMILIN3 EML6 EMP1 ENOPH1 ENOX1 ENPEP ENPP2 ENPP5 ENTPD8 EPB42 EPHA10 EPHA3 EPHB3 EPHX2 EPOR EPS8L2 ERCC6L ERFL ERH ERI1 ERN1 ERN2 ESCO2 ESPL1 ESRRG ESYT3 ETV4 EVI2A EVI5 EVI5L EVL EXD1 EXD3 EXO1 EXOSC8 EZH1 EZH2 F2R F8 FA2H FAAP24 FABP3 FABP5 FADS2 FAM107A FAM114A1 FAM117A FAM171B FAM186B FAM219B FAM241A FAM43A FAM89A FAM8A1 FANCA FANCM FASN FASTKD4 FAXDC2 FBL FBXL22 FBXO25 FBXO27 FBXO32 FBXO36 FBXO48 FBXO5 FBXO6 FBXW4 FCER1G FCER2 FCGR1A FCHO2 FCRL4 FDFT1 FDPS FEN1 FGD4 FGF11 FGF22 FGF5 FGFBP3 FGR FH FHIT FIGN FKBP1A FKBP4 FLOT1 FLT1 FLT3 FLVCR1 FMO1 FMO5 FNDC4 FNTB FOS FOSB FOXE3 FOXM1 FOXP3 FRMD4A FRMD5 FRRS1 FSD1 FTL FTSJ3 FUBP1 FURIN FXYD1 FYCO1 GAA GAB1 GABBR1 GADD45G GALE GALNT10 GALNT12 GANC GAPDHS GARIN5A GARS1 GAS2L3 GAS7 GATA3 GATA6 GBA1 GCKR GDF3 GDPD5 GFI1B GFY GGA2 GGACT GGCT GGN GINS1 GINS2 GINS4 GJA1 GLA GLB1L GLDC GLT8D2 GM2A GMFG GMNN GNAZ GNB1L GOLGA7B GOLGB1 GOLM2 GP9 GPAT3 GPBAR1 GPM6A GPR107 GPR135 GPR137B GPR146 GPR15 GPR160 GPR176 GPR183 GPR27 GPR4 GPR85 GPRASP2 GPT GRAMD1B GRID2IP GRIN1 GRIP1 GRIP2 GRK7 GRM7 GRN GRWD1 GSC2 GSN GSTCD GTPBP2 GTSE1 GUCY1A2 GUCY1B1 GULP1 GUSB GVQW3 GYS1 H1-10 H1-2 H1-5 H2AC25 H2AX H2AZ1 H2BC4 H3C8 H4C4 H6PD HACD4 HAND2 HAPLN4 HAVCR2 HBP1 HCN2 HCST HEBP2 HECA HELLS HEPH HERPUD1 HES1 HES6 HES7 HEXA HEXD HEYL HID1 HIPK2 HIVEP2 HJURP HK2 HMCN1 HMG20A HMGA1 HMGB1 HMGB3 HMGCR HMGCS1 HMOX1 HMX3 HNF1A HNRNPA1 HNRNPA3 HNRNPAB HNRNPD HNRNPM HNRNPU HOMEZ HPCAL4 HPGD HSD17B14 HSD17B7 HSPD1 HTR1D HTR1E HTR2B HTR3B HVCN1 ICOS ID1 ID2 IDNK IFI35 IFNGR1 IGDCC4 IGF1R IGF2 IGF2BP1 IGFBP4 IGFLR1 IL10 IL18 IL1B IL2RA IL2RG IL4R IL6ST ILF2 ILF3 INCA1 INCENP INPP1 INPP5J INSIG1 INSYN1 IPO5 IQGAP3 IRAK2 IRAK4 IRF2 IRF5 IRS1 IRS2 IRX3 ISL1 ISM2 ITGA2B ITGAV ITGB1BP2 ITGB5 ITM2B ITM2C IZUMO4 JAKMIP2 JCHAIN JMY JUN JUNB KALRN KANK4 KANSL1L KAT2B KCNC2 KCNE3 KCNIP2 KCNJ14 KCNK12 KCNK15 KCTD1 KCTD19 KCTD21 KDF1 KDM3A KDM4B KDM7A KDR KIAA0513 KIAA0825 KIF11 KIF14 KIF15 KIF18B KIF20A KIF21B KIF22 KIF23 KIF24 KIF4A KIF5A KIF9 KIFC1 KIFC2 KIT KLF10 KLF2 KLF6 KLF9 KLHDC1 KLHL24 KLHL29 KLHL8 KLK11 KPNB1 KREMEN1 KRT12 KRT25 L3MBTL1 LAG3 LAGE3 LAMA2 LAMC2 LANCL3 LARGE1 LAX1 LBX2 LCN15 LDHD LDLR LDLRAD3 LEPROT LETM1 LGALS1 LGALS3 LGI4 LGR4 LHX2 LIN28B LINGO2 LINGO3 LIPG LITAF LMNB1 LMNTD2 LMOD1 LMTK1 LPAR3 LPL LPP LRAT LRFN1 LRMDA LRP1 LRRC56 LRRC59 LRRC73 LRRC74A LSM7 LSMEM2 LSR LSS LTBP1 LTC4S LUC7L LUC7L3 LXN LY6G6F LYAR LYRM4 LYZ MAB21L1 MACROD1 MADCAM1 MADD MAFA MAG MAGEL2 MAGT1 MAL2 MAN2A2 MANEAL MAOB MAP1LC3B MAP2 MAP2K6 MAP3K12 MAP9 MAPK15 MAPK8IP1 MAPK8IP2 MARCHF10 MARCHF8 MATN3 MBNL2 MBNL3 MBP MCAM MCM2 MCM3 MCM4 MCM5 MCM7 MCOLN1 ME3 MEAK7 MED22 MED28 MELK MESP2 MEST METTL13 MEX3A MFSD2A MGAT4B MGAT5 MGLL MIB2 MIEN1 MILR1 MIPOL1 MIS18A MISO1 MLF1 MLNR MMAA MMP17 MMP19 MMP23B MMP25 MMP28 MNX1 MOB3C MOCOS MOGAT3 MOK MORN3 MORN4 MOSMO MPDZ MPIG6B MPP4 MRAP2 MRM3 MROH1 MROH8 MRPL12 MRPL32 MRPL50 MRPS12 MRPS30 MRTO4 MS4A2 MSMO1 MST1 MTCL1 MTHFD1 MTHFD1L MTHFS MTSS1 MTSS2 MTURN MVD MVK MXD3 MXD4 MYBBP1A MYBL2 MYH15 MYO1F MYO1G MYO3A MYO5B MYOF MYORG MYOT N4BP2L1 NAA15 NAALADL2 NATD1 NAV1 NAXE NCAM2 NCAPG NCAPG2 NCAPH NCF1 NCKAP1 NCOA1 NCOA3 NDC1 NDC80 NDE1 NDRG1 NDRG2 NDST1 NDST2 NDUFAF2 NECTIN1 NECTIN4 NEFH NEIL3 NEK11 NEK2 NEK6 NFAM1 NGFR NHSL3 NIBAN1 NID2 NIM1K NIPAL1 NIPAL2 NIPAL3 NISCH NKAIN4 NKPD1 NLRC5 NME1 NME5 NMNAT2 NMRAL1 NOC4L NOD2 NOL11 NOL4 NOL9 NOLC1 NOP2 NOP58 NOXA1 NPHP4 NPM1 NPR2 NPR3 NPTX2 NQO1 NR1D2 NR3C2 NR4A2 NR4A3 NR5A2 NRBP2 NREP NRIP2 NRL NRP1 NRP2 NRSN2 NRTN NSDHL NSUN2 NT5E NTNG2 NTRK1 NUCLEOLIN NUDT13 NUF2 NUFIP1 NUP160 NUPR1 NXPH4 OAF OAS2 ODC1 OGA OGDH OLIG1 OLIG2 OPHN1 ORC1 ORC6 OSBP2 OSBPL10 OSBPL8 OSCP1 OSGIN2 OTUD1 OTUD6B OTULINL P2RX5 P2RY14 P4HA3 PA2G4 PABPC4 PAFAH2 PAIP2B PALM PANK1 PANX1 PAPOLB PARP14 PARP15 PARP3 PARPBP PARVB PARVG PBX1 PBX4 PBXIP1 PC PCDH7 PCDHB4 PCDHB7 PCDHGB1 PCDHGC5 PCGF1 PCK2 PCLAF PCMTD1 PCMTD2 PCNA PCOLCE PCSK1N PCYT2 PDAP1 PDCD2L PDCD4 PDE1B PDE1C PDF PDGFD PDGFRL PDIA5 PDK2 PDK4 PDSS1 PDXK PDZK1IP1 PDZRN4 PEBP4 PEG10 PELP1 PFAS PGBD1 PGGHG PHACTR1 PHB1 PHB2 PHKG1 PHOSPHO1 PI15 PI3 PIANP PIF1 PIGO PIK3CA PIK3IP1 PIM1 PIM2 PIMREG PINX1 PIPOX PIR PKD2L2 PKLR PLA2G3 PLA2G6 PLA2G7 PLAA PLAAT4 PLAC1 PLAU PLB1 PLBD2 PLCD1 PLCD3 PLCXD3 PLD1 PLD3 PLEKHA1 PLEKHA4 PLEKHG3 PLEKHG5 PLEKHM3 PLEKHO1 PLIN2 PLK1 PLK4 PLLP PLPPR2 PLPPR3 PLXNA4 PLXNB3 PMCH PMM2 PMPCA PNN PODNL1 PODXL POLA1 POLD2 POLE POLQ POLR1G POP1 POP5 POR PPARA PPAT PPFIA4 PPHLN1 PPIC PPIH PPM1E PPM1G PPP1R15A PPP1R8 PPP2R2A PPP6R1 PPRC1 PRAF2 PRAM1 PRC1 PRDM11 PRELID3A PRICKLE1 PRICKLE4 PRIM2 PRKCE PRKCG PRMT1 PRMT5 PROCA1 PROCR PROS1 PRPF4 PRPSAP1 PRR11 PRR19 PRR7 PRRG2 PRUNE2 PSAT1 PSD PSD2 PSMA5 PSMC1 PSMD5 PSMD7 PSMG3 PSRC1 PSTPIP2 PTBP1 PTCD3 PTCH1 PTGDR2 PTGER3 PTGFR PTGFRN PTGS1 PTH PTK2B PTMA PTPN9 PTPRB PTPRE PTPRK PTPRM PTPRN PTRH2 PTTG1 PUM3 PUS7 PUSL1 PWP2 PXN PXYLP1 PYCR1 QPCT R3HCC1L R3HDM2 RAB26 RAB32 RAB3D RAB44 RAB5B RAB6B RABAC1 RACGAP1 RAD18 RAD51 RAD51AP1 RAD54B RAD54L RADIL RADX RAI1 RAI2 RALGAPA2 RAN RANBP3L RAPGEF2 RAPGEFL1 RASGEF1A RASGRP1 RASGRP4 RASL11A RASSF2 RASSF7 RBKS RBL2 RBM14 RBM28 RBM44 RBM47 RBMX RCAN1 RCBTB2 RCC1 RCN1 RCN3 RECQL4 REEP3 REEP4 REL RELB RELL2 REM1 REPS2 RET REXO5 RFC3 RFC4 RFFL RFX3 RGL1 RGS13 RHBDD1 RHBDF2 RHOBTB3 RHOC RHOH RHOU RIN1 RMDN2 RND2 RNF144A RNF149 RNF150 RNF213 RNF222 RNF223 RNF44 RNLS ROBO1 ROM1 ROR1 RORA RPF2 RPP25 RPRML RPS6KA2 RRAS RRM2 RRP1 RRP12 RRP1B RRP8 RRS1 RS1 RSKR RSL1D1 RSPH1 RTBDN RTL5 RUFY3 RUFY4 RUMY1 RUNDC3B RUVBL1 RUVBL2 RYR2 S100A2 S100A4 S100A8 S1PR3 SACK1D SACS SAMSN1 SAP30 SARM1 SARS2 SASS6 SCAMP5 SCD SCEL SCLY SCN2A SCN9A SDC1 SELP SEMA3A SEMA3C SEMA4F SEMA6C SEPTIN11 SEPTIN5 SERF2 SERINC1 SERINC3 SERPINB5 SERTM1 SESN3 SET SEZ6 SEZ6L2 SF3A2 SF3A3 SF3B3 SFMBT2 SFRP4 SFXN2 SGCA SGK1 SGMS2 SGO1 SGPL1 SH3BGRL SH3GLB2 SHANK1 SHANK3 SHCBP1 SHFL SHISA2 SHMT2 SHPK SIAE SIDT2 SIGLEC1 SIK1 SIM1 SIN3B SIPA1L1 SKA3 SKIL SLC10A4 SLC16A10 SLC16A11 SLC16A12 SLC16A13 SLC16A3 SLC16A7 SLC16A9 SLC18B1 SLC19A2 SLC1A5 SLC24A3 SLC24A4 SLC25A19 SLC25A20 SLC25A27 SLC25A31 SLC25A33 SLC26A5 SLC27A1 SLC29A4 SLC2A11 SLC30A1 SLC30A10 SLC30A3 SLC30A8 SLC34A3 SLC35D3 SLC35F2 SLC37A3 SLC38A2 SLC38A8 SLC39A4 SLC3A2 SLC41A2 SLC41A3 SLC44A2 SLC44A4 SLC48A1 SLC4A10 SLC4A5 SLC5A3 SLC6A11 SLC6A4 SLC6A9 SLC7A11 SLC7A5 SLC9A3 SLCO2B1 SLF1 SLFNL1 SMAD3 SMC2 SMIM22 SMOC1 SMOX SNRPA SNRPB SNRPD1 SNX10 SNX32 SNX5 SOCS3 SOCS7 SORT1 SOX30 SOX4 SPACA6 SPAG4 SPC24 SPC25 SPDL1 SPHK1 SPINK4 SPINT2 SPIRE2 SPMIP1 SPOUT1 SPP1 SPR SPRED3 SPSB1 SPSB2 SPTB SPTBN2 SQLE SRD5A3 SREBF1 SRM SRRT SRSF7 SSC4D SSC5D ST3GAL1 ST3GAL6 ST7 STC1 STIL STK33 STK40 STOM STOX1 STUM STX16 STX1A STX1B SULT1A1 SUMF1 SUMF2 SUPT3H SURF2 SUV39H1 SYNCRIP SYNJ1 SYNPO2L SYP SYT10 SYT2 SYTL3 SZT2 TACC3 TAF5 TAF7 TAGAP TAPBP TAPBPL TAS1R1 TBC1D22A TBC1D5 TBCEL TBX10 TBXAS1 TCAP TCF25 TCN2 TCOF1 TCP1 TCP11 TCP11L2 TDG TEAD2 TEK TENT5C TERT TESK2 TEX15 TFB2M TFCP2L1 TGFB2 TH THOP1 THRB THYN1 TICRR TIGIT TIMM44 TIPARP TJP3 TK1 TK2 TLCD3B TLCD4 TLE3 TLL2 TM4SF1 TMBIM6 TMC4 TMCC1 TMED8 TMEM106A TMEM140 TMEM150B TMEM150C TMEM156 TMEM17 TMEM175 TMEM176B TMEM184A TMEM213 TMEM221 TMEM232 TMEM235 TMEM253 TMEM26 TMEM38A TMEM53 TMEM61 TMEM86A TMEM86B TMEM98 TMOD4 TMPO TMPPE TMPRSS5 TMPRSS9 TMTC1 TMTC4 TNF TNFAIP8 TNFRSF11B TNFRSF18 TNFSF10 TNK2 TNNC1 TNS2 TOM1L2 TOMM40 TOMT TONSL TOP2A TOX TP53INP1 TP53INP2 TP53RK TPCN1 TPP1 TPST1 TPX2 TRANK1 TREH TREML2 TRIB1 TRIB3 TRIM34 TRIM63 TRIM67 TRIM72 TRIO TRIP13 TRMT61A TRMT9B TRPC1 TRPM2 TRPM5 TSC22D3 TSGA13 TSHZ3 TSPAN18 TSPAN2 TSPAN7 TSPAN9 TSSK3 TST TSTD1 TTC12 TTC39B TTC39C TTC4 TTK TTLL1 TTLL12 TTYH2 TUBA1B TUFM TXNIP TXNL4A TYROBP U2AF1L4 UBALD1 UBAP1L UBTD1 UCKL1 UCMA UHRF1 UMPS UNC13A UNC5A UPB1 UPK2 UROC1 UROS USH1C USP13 USP18 USP36 UTP4 UTP6 UTRN VAMP5 VANGL2 VARS1 VASH2 VAT1 VAV2 VEGFD VIM VIPR1 VMO1 VNN1 VPS37C VPS37D VPS8 VPS9D1 VRK3 VSIG4 VWA5A VWA7 WASF3 WBP1L WDFY2 WDPCP WDR18 WDR3 WDR38 WDR4 WDR46 WDR62 WDR74 WDR97 WFDC1 WFDC3 WFIKKN1 WHRN WT1 WWP2 XXYLT1 YIF1B YIPF3 YOD1 YPEL1 YPEL2 YPEL3 YPEL5 ZBTB12 ZBTB18 ZBTB20 ZBTB22 ZBTB25 ZBTB32 ZBTB4 ZBTB47 ZC3H12D ZC3H6 ZCCHC12 ZCCHC24 ZDHHC1 ZDHHC24 ZER1 ZFHX2 ZFP36 ZFPM1 ZFPM2 ZFR2 ZFYVE28 ZHX2 ZHX3 ZIC1 ZMAT1 ZMYM6 ZNF205 ZNF214 ZNF268 ZNF331 ZNF385A ZNF385B ZNF467 ZNF524 ZNF653 ZNF662 ZNF697 ZNF76 ZNF775 ZNF789 ZNF804B ZRANB1 ZSCAN1 ZSWIM2 ZSWIM4 ZSWIM6 ZSWIM9 ZW10 ZYG11A

Column: Table1.xlsx-CommonDEGs-Unnamed_1
Genes (123): ACTL6B ACVR1C ADAMTS13 ADHFE1 ALDH1A1 AOAH BANK1 CA11 CATSPERT CCL2 CDH22 CLEC4G CLIC5 CLSTN2 CNTFR CPE CPT1A CREBRF CTIF CTSS CXCL13 CYP1A1 CYS1 DIP2A EFR3B ELSPBP1 EMILIN3 EMP1 ESYT3 EXD3 FAM186B FAM241A FBXO25 FGFBP3 FHIT GPM6A GPR27 GPR85 GPRASP2 GRM7 GULP1 H3C8 HAPLN4 HK2 HOMEZ HTR2B IGF2BP1 IL4R INPP5J KANK4 KCTD19 KREMEN1 LAMC2 LAX1 LGI4 LINGO2 LIPG LITAF LRMDA LSS LTC4S MAPK8IP2 MESP2 MGAT5 MOCOS MYOF NATD1 NAV1 NEFH NEK6 NGFR NPTX2 NRP1 NXPH4 OSBP2 OTULINL PCDHGB1 PDCD4 PDGFD PEBP4 PIM2 PLA2G3 PLAAT4 PLCD1 PLPPR2 PLPPR3 PTPRM PTPRN PXYLP1 R3HDM2 RAI2 RASGRP1 RBKS REEP3 RPRML SELP SFRP4 SHANK1 SLC16A10 SLC16A9 SLC25A27 SLC26A5 SLC29A4 SLC35D3 SLC6A4 SNX10 SSC5D ST3GAL1 STC1 TCP11 TLCD3B TRIM72 TRMT9B TSPAN18 TSPAN2 TTC12 TTC39C USH1C WDFY2 WDR38 WWP2 ZFHX2 ZNF214
